Source: Rummagene, which extracts columns of genes from supplementary tables. Genes are given as human symbols even where the study used another organism, and not in the table's order.

Genes (8): HLA-B KLF13 FBRSL1 TRPS1 TNXB CCHCR1 HLA-DPA1 HLA-A
Column: jcav16p4245s1.pdf-371-Linear_closest_genes

Paper: PMC12595267
